Paper: PMC12625015
Gene lists read by software from the paper's tables and supplementary files (Rummagene). Names were converted to human gene symbols, whatever the organism studied; row order is not kept.

Column: 12933_2025_2988_MOESM1_ESM.xlsx-Table_S4-Table_S4_ITMD_vs_CDVR_diff_analysis; 12933_2025_2988_MOESM1_ESM.xlsx-Table_S5-Table_S5_Subtype_vs_good_CCC_diff_analysis
Genes (2496): SH3GL1, ARL6IP5, IGFBP6, MYL1, CFI, UNC45A, PGD, NDNF, ANKRD35, PON3, CFL1, SOD1, XRN1, DBNL, PPP1R12A, PTPRF, CFHR3, CALD1, LASP1, MMP19, MMRN1, LIMS1, SMOC1, NHLRC2, CRISPLD1, VCAM1, ENO3, MOGS, STX7, CRISP3, PCBP2, TK2, PLEK, SUCLA2, WARS1, CD5L, PLIN4, C3orf85, F5, EIF3F, EWSR1, PMVK, AMPD3, ARF3, GZMK, CHRDL2, DENND2C, XPO7, OGN, SDHA, CPB2, LRP1, MYL12B, NAMPT, CLASP2, EIF3B, ATP5MJ, MYCT1, PSMC6, USP15, MPO, FLG, BST1, S100A6, RHEB, MIA3, SPRR1B, H2BC26, CREBRF, PRTN3, AOC3, WAS, TBXA2R, CD99, ATP1A1, CORO1A, EBP, FAM120A, SUB1, PRKAR1A, FYB1, RABL6, ANGPTL3, RPL32, PCDHAC2, CCDC93, LOC102723407, ATP5PD, RO60, HUWE1, FSAF1, ACTR3, ATP10A, BCL2L14, PSMA1, ARHGEF1, MGLL, UGGT1, SSR4, PSMC2, ANXA6, TRPM6, RAB6B, PTGR3, GLO1, USP17L5, RNASE2, C8G, CDH1, EXOC3L4, ATP6V1A, RAB27B, LANCL1, HYOU1, RECQL5, KRT10, CSN2, SAA4, TLL2, CFHR2, PZP, PLP2, AARS1, SRRM1, PSMB2, MGST3, ALDH9A1, CD8A, DHX16, NUBPL, NME1, SELENOP, SLC25A6, CLCN6, ADH1B, C7orf25, MTPN, APPL2, PRUNE1, CLEC4M, SOWAHB, MSN, TUBG1, MARS1, ELMO1, USP38, THRAP3, ANXA7, S100A10, AHNAK2, DGKK, ABLIM3, SELL, ECH1, SERPIND1, PRXL2B, NAA15, MMP14, SPCS2, RASGRP2, SFXN3, RALA, TTLL12, ACSBG2, ZNF512, ADH4, RILP, SMIM1, LCN2, TARS1, VCP, SPP2, ELOB, CCL18, ARF6, NDUFA13, MMP25, BPIFA1, SFXN1, IPO7, SLC6A2, PGM1, IGF2, ETFDH, EXOC3, CCN3, RRAS, TELO2, PERP, F11R, CCDC9, TRANK1, RPL14, CFHR5, SFXN4, FYN, NDST3, ABI3BP, KCNK13, NOMO3, NTN1, PPP1CA, SYNGR2, SPTLC2, UBE2O, CTSD, H3C12, SLC38A3, GIT1, KHSRP, SNED1, METAP1, LMAN1, DOK3, ATP6AP2, BDP1, SSC5D, SHMT2, MPST, ITGB2, EBI3, SERPINE2, SYT3, RANBP1, LGALS3, GNB1, SH3TC2, PPIP5K2, VDAC2, DNAH5, LIMA1, DYNLL1, DST, ASB14, CALCOCO1, VTA1, C7, RPL7A, MAGT1, SERBP1, SRP14, MAN2A1, NUCLEOLIN, GTPBP2, PRDX1, KNG1, PIK3R1, SPATA31D3, PPM1F, SNX22, CYC1, EHBP1L1, ZG16, GPX4, PI4KA, ACSS3, RAC1, SLC27A4, FAM216A, MRM1, CYB5R3, ITIH1, PPIF, NAP1L4, IFITM3, ANKRD40, PRKAA1, AP3B1, RPS4X, UQCRB, CRYZ, ACTC1, ROS1, G3BP1, COX4I1, NPNT, PIK3IP1, GNA13, ARL1, TWF2, UQCR10, H2AC7, ATP5F1E, CPS1, PECAM1, PLA2G2A, BPGM, TRIM42, PANX1, CTSF, SORD, TMEM167A, NID1, EEF2, LUC7L2, ITGA2, TRIM26, SEMA3B, HAMP, TGFB1I1, UXS1, NDUFS4, MFN1, P2RX1, CISD2, EMD, PF4V1, KIF20B, SCUBE1, SERPINB4, HSD17B12, SLC25A24, RPS6KA3, NEURL1B, LTBP2, PPP6R3, HSP90AB1, FAM50B, LSR, CDC50A, ADD3, DSP, SPCS3, DNAJA2, AEBP1, MMP7, PEAR1, ERP44, SNAP29, EIF5B, CCDC88A, KRT9, CD68, ITGA5, CAPN2, HELZ, NPC2, WDR64, IDH3A, CALU, ILF3, ACIN1, MYH10, PRDX2, NDUFV1, S100A8, CDC37, TMEM212, CHMP6, CLIC1, C1QB, ANXA2, SPRR2G, PBXIP1, TXNDC5, FAM162A, CHL1, PNP, LPIN2, SUCLG1, ILF2, RSPO1, INSL3, TSKU, TUBB, ASS1, H1-5, COX6B1, PLEKHO2, CD93, SLAIN2, MYLK, NLRX1, SLC25A1, UQCRC1, ZNF746, S100A4, MAGED2, PDE6B, H1-4, PLAT, SPTLC1, ANKMY1, HLA-A, USP9X, COPS6, CLTA, STK10, JPT2, ACTBL2, MPIG6B, PARP1, FLNA, CAND2, SERPINB3, AGRN, IRAG1, HIRIP3, RSPO3, LGMN, PAMR1, FAM114A2, ATP2C1, CAV1, GSPT1, AGO2, NIF3L1, OSTC, GOT2, TST, HLA-C, NME3, NUCB2, NCKAP1, HSPA5, HYI, ATP5F1A, SPTA1, ABHD16A, ADAMDEC1, COMT, ACSL4, ACAA2, LACRT, TLR2, HS3ST2, HEG1, ATP5PO, JAK3, AKR7A2, LIPG, HBA2, CXCL17, C1R, TMED4, VDAC1, DNAJB1, CHRDL1, A2M, DYSF, PSMC3, DGKH, CFHR1, RSU1, TFAM, LPL, TOR3A, ANGPTL8, XRCC5, SYK, ADAMTSL4, SPTBN1, GRN, ENSA, KPLCE, ZNF551, TMED10, ABHD11, TTC29, HSH2D, PTGDS, UQCRQ, PIGR, LAMP1, SULT1A3, CANX, NRP1, RAB1B, BSG, KBTBD11, LIPA, KCNQ5, AKR1A1, COL6A2, RAP1B, PSMC1, AGT, ME2, ARHGAP35, LUM, TAPBP, DBH, DSC1, ZNF185, RAB7A, RPL22, CNNM4, PAM, RPSA, PSMA3, RIC8A, STIM1, NCF4, SPARCL1, CORO1C, ADAMTS13, TRAP1, FGA, EHD1, PDE5A, RPL12, ALB, C1orf198, PSMD2, NCKIPSD, IFTAP, MESD, CAND1, ANXA5, C3, COPG1, CD58, SKP1, PSMC4, TUBA8, TOR4A, PDGFA, SNX2, HSPA4, PKDREJ, PLXDC2, MDK, ARHGEF7, PIP5K1C, CYBC1, NEXN, RAP2B, PRG2, ADAMTSL3, TSC22D4, BTD, PPP1R15A, NTF3, MICAL3, RPS2, M6PR, FLOT2, MCCC1, TGFB1, ABCB9, SKAP1, EEF1G, KSR2, LRRC59, NHERF4, ELANE, ICAM5, CAPN1, NNT, KIF5B, DARS2, NOVA1, WDFY4, CXCL12, STOM, EFEMP2, DNAJC3, DEFA3, TSG101, LPP, ANPEP, SNRPD1, PPP4R4, RAB6A, STRN4, RPL3, INHBE, PIBF1, AP1B1, ZC3HAV1, MYH9, C1orf56, CDS2, HSPG2, AFG3L2, RBM8A, SNAPC4, C1QTNF1, GOLGA3, YWHAQ, BID, RPS18, UBR4, EZR, HACD4, BCAP29, BAIAP3, RBMX, EPPK1, APOC3, FECH, VPS13A, PSMA6, LCAT, SLC39A2, ARID2, TBC1D10C, PTPN6, GCSAML, CD9, CUL5, ZNF518A, BAZ1A, STX4, CLIC4, PDIA6, STC2, CRP, LPGAT1, ALDOB, WBP2, CAMP, ALCAM, ITPR1, EPS15L1, ACAD10, ST13, TMEM63A, VGLL3, MST1, NEK10, TMOD3, PIP, CPSF6, RAB2A, SLC2A3, GNG11, NACA, LRRC8D, ATP1B3, ABTB2, HS3ST3B1, CASP3, CSNK2B, HNRNPM, TMX4, ECHS1, CDSN, IBSP, LAMA5, RTN3, IDH1, ABCC5, ACTR2, RTCA, COL12A1, ACP5, ANXA3, PRKCQ, ATP5PF, FABP5, SRGN, GM2A, FN3KRP, FCGR3A, CCT2, COPS4, RNASE6, RASA3, ARIH1, TBXAS1, DOCK8, RPL27A, AIFM1, ZBTB33, BNC2, UTRN, PDLIM1, LOX, YOD1, F10, TSN, MGAT1, ALDOA, HYDIN, NFKB1, HNRNPH1, HPCAL1, GPNMB, PDLIM5, NCKAP1L, HELB, SERPINF1, UFL1, DCD, CKAP5, PDAP1, MYL9, KIF27, HPX, TAP2, ENDOD1, PSMD3, RPS15, TALDO1, IGLL5, ARPC3, TANC1, FBLN7, PRKDC, YWHAE, KIF16B, CTPS1, ATAD3A, CAPZA1, GPX3, DCTN1, WIPF1, MTCH2, C8B, SHISA7, PSMD9, EIF5, FCGBP, CSRP1, UGP2, PLCH1, HNRNPDL, APOA2, PDCD10, RPS27A, NQO1, WDR44, NDUFS1, RPS13, GLUD1, KRT31, RP2, YWHAH, KRT2, ARHGDIA, GPS1, ADIPOQ, AHCYL2, F7, TF, ARAP1, SOS2, ACTB, HADH, TCN2, SLFN14, ESD, DNASE1L3, RHCE, ATG3, GNLY, YWHAZ, METRNL, NAPA, MICU1, MAP2K3, PMEL, KIAA0513, ANP32B, FCN2, SVEP1, TIMP1, LYVE1, VTN, AP3M1, CHAMP1, RHAG, HRNR, KMT2D, SRPX, PRDX3, EIF2B3, DIPK2A, CPNE3, MYO1F, COL14A1, RNASE7, LRRC47, APOH, STRAP, PKP1, SPON1, CSNK2A1, PRKCB, EMP3, PAICS, PTK2, C1QC, CHMP4B, KRT72, KRT6A, TLN1, PFKP, RPL10, CAPNS1, TECR, VWA3B, LILRA3, SEC62, KRT5, RAB5B, LSM14A, CAT, SEPTIN11, DPYSL2, SRI, SOD3, TSPYL1, BCHE, PIH1D2, PRKCD, ZMPSTE24, DBN1, MPDU1, CD47, TSPAN9, PTBP1, HPSE, ICAM1, SULF2, MCU, ITGA2B, ENO1, RPS17, KIAA0319, FBLN1, COTL1, KRT1, AHCYL1, CAMK1, POSTN, GLIPR2, PCOLCE2, LPCAT3, F8, DARS1, HLA-E, TMEM109, SERPINB9, SAMD9L, TUBA4B, NDUFB5, TMED7, SYNCRIP, ZSWIM9, TNS1, SCP2, PKIA, PKLR, ACAA1, PSMA4, HMGB2, IMPDH2, EPRS1, EMILIN1, CSNK2A2, P3H1, GNB4, CYB5B, CDA, APOB, WDR1, CERS2, SRSF1, SEC11A, ETFA, BLMH, UBASH3B, NT5C2, F13A1, RAP1GAP2, TXN, KRT78, HABP2, SERPINA3, HNRNPK, FKBP3, PRSS57, TMEM40, ARF4, C9, NME2, GSTO1, RPS20, ACTR1A, STXBP5L, CSTA, ITIH2, ASPN, MEPE, PSAPL1, PPP2CA, PA2G4, DDB1, CSTB, EIF4G2, MFGE8, ATP5PB, DNAJA4, SIGLEC16, ICAM2, TBC1D10B, GNAI2, SERPINA10, HNRNPA3, SH3BGRL2, BIN2, IVD, IL1RAP, TCN1, LENG9, PRDX6, MDH2, MYOC, SPARC, DNM1, F2, TAP1, ACTN4, LARS1, SERPINA4, LMAN2, RHOC, TFPI, KLK7, VDAC3, MAOB, PPP3CA, CCT4, VWF, ACO1, PTGR2, BLVRB, RPL26, APRT, LGALS3BP, CLEC3B, PCK2, DLST, PSMA7, SERPINB12, AMBP, CD14, SCARF1, RNF130, PROS1, EIF3E, CAPZB, KRT4, ADSL, MYO18A, KPRP, PPA2, CMIP, MTR, LFNG, GP1BA, TMED2, GNAQ, IGFBP5, SDCCAG8, GANAB, DRG2, CETP, PON1, SLC25A3, STXBP2, WNT5B, CAMK2G, SCGB3A1, LRRFIP1, SLC4A1, CDAN1, DPYD, TUBA3E, LRRC41, BRIP1, NDC80, VAMP8, RAB18, HYAL3, DTD1, TNFSF12, SCCPDH, FCGR2A, GMPR2, LRBA, S100A7, RHOG, HNRNPR, HNRNPU, TRIP10, HK1, MGST2, PSTPIP1, PACSIN2, CTSB, SHBG, IGFBP7, PLEC, RAB8A, BANF1, ATP5F1D, VASP, CRIP1, AK3, CLPX, SSR1, BTK, ZNF142, PLXNA4, TEC, MYCBP, PDE4DIP, MDH1, WASF2, ARRB2, APOA5, PNMA6F, RCC2, SHROOM4, SPRR2E, DPM1, STT3A, VNN1, MT-CO2, EXT1, SAA2, ITM2B, MFAP4, MINK1, GNAS, UNC13D, PPM1A, ALOX12B, ASPH, DSC3, ANXA1, CLINT1, CNN1, PCBP1, EPB42, PLA2G12B, CUL4A, MAPKAPK2, RAB8B, ADAM10, RPL7, DEFA5, CNN2, ANTXR1, RPS5, APOC2, NIPSNAP3A, HNRNPL, VSIR, H2AZ1, AHSG, PSMB1, DMKN, CDIPT, HNRNPA0, CLU, TDRD15, PRB2, TYMP, APCS, CLEC1B, RPL24, ATP9A, FGFBP2, PTTG1IP, RPS12, RAB32, ADD1, PPIB, OGFOD3, HBD, TUBB1, ECM2, GOT1, CHGB, PGLYRP2, CTRC, RPS6KC1, SNAP91, TINAGL1, DAPP1, RAB10, PREX1, RPS10, COPS8, ALYREF, SOST, STK26, INF2, ADA2, FANCB, CCT5, NEK9, PDGFD, PRSS1, PAK6, PIN1, HIRA, EPS15, GALNT11, JUP, CCL16, RAB3GAP2, STK4, IGF1, ADH1A, SURF4, SLC9A9, RPL15, TSPAN33, NONO, TRIM23, ERBIN, CA4, FLII, GPSM3, NKX2-5, ISOC1, MASP1, RAB21, AP1M1, COPS5, BLVRA, PCOLCE, FLOT1, SLC25A15, CALM1, CPT2, PDIA3, GAPDH, NPL, U2AF2, TRIM71, G3BP2, EHHADH, OSBPL8, ZNF207, NOTUM, SLC4A2, JAM3, H2BC12, CST3, KLC1, TPP1, C6, ARCN1, MAPK14, ITGB5, PTGS1, LTA4H, SERPINB6, CD226, PRKG1, RALB, ALDH1A1, EEF1D, FHOD1, VIT, EIF3M, ABCE1, KRT77, ATP5F1B, ITLN1, PARK7, CA1, ZBTB18, ERAP1, GMPPB, PEF1, ANXA11, MTDH, LRRFIP2, UQCRFS1, LANCL2, SNTB1, TKT, C18orf63, HACD3, NEK2, EHD4, GP5, CTSG, SMC3, OMD, PRPSAP1, IQGAP1, RBBP8, KPNB1, SNRPD3, STEAP3, KALRN, SPTAN1, VPS35, TRIM58, PDE3A, RPS3, BGN, TNFAIP6, PIP4P2, HBQ1, VEGFC, CILP, KRT16, SLC25A5, LDHA, C1RL, LECT2, EIF4E, CAP1, RABL3, PXDN, NAPRT, CA2, PDCD6IP, SND1, SNRPD2, VAPB, NDST1, PSMA2, SEC22B, GZMM, IQGAP2, PRG4, THSD7A, HNRNPA1, ANGPT1, BRME1, ZZEF1, PROZ, MCAM, CTSH, WRAP73, KCNAB1, IFNGR2, POF1B, DHRS7, PCMT1, C1QTNF3, H4C16, SUSD1, ARPC1B, RTCB, ESYT1, GNG2, CBR3, ADH5, ILK, PIEZO2, EPB41L2, PPP6C, SETDB1, NPEPPS, HSP90AA1, DDX27, GPT, HMGB3, GPI, PRG3, DCXR, CD163, RGS18, EIF5A, H2AC21, ZC3H18, COPB2, IGFBP1, PSMA5, IMMT, RBBP9, PLOD1, OLFML3, ORM1, NRDC, VEGFA, PROSER2, BPIFB1, MAPK8IP1, HADHA, ST6GAL1, CS, F2RL3, VPS13C, KATNA1, AP2M1, FASN, RAD51AP2, DENND10, SACM1L, TM9SF2, SDCBP, CIDEB, RNF123, S100A9, RTN4, HBS1L, OLFM4, THBS2, JMJD6, CD109, MYH11, MINDY1, FTL, C1QTNF9, GART, AFAP1L1, CIRBP, MCTS1, EIF4G1, CFD, PADI4, TREML1, NTN3, DCTN2, SPAG6, MMP8, SBF2, HCLS1, SEC63, HHIP, PIP4K2A, RUFY1, LRRC9, S100A14, PPME1, MYL4, HADHB, SSB, FBN1, AARS2, TNIP2, GLMN, ERGIC1, HSPD1, COL6A1, ZNF516, PIK3CD, LALBA, PLCB3, CCT8, ASAP2, DNAH3, OGDH, LTBP1, PF4, CPT1A, TOLLIP, MYH16, CP, PSMB4, RPS6KB2, CTPS2, ALAD, DECR1, ARL6IP1, TYW1B, CDK17, PSTPIP2, PSMC5, RTN1, CCL21, NCCRP1, CSE1L, WBP11, BTF3L4, ANKHD1, DNM1L, VIL1, ACSL3, CFAP45, OASL, FDPS, CLCC1, ATP6AP1, FST, COL4A2, CDH5, PLEKHF2, PEBP4, TUBB4B, SARS1, FUS, FLNC, TJP2, BASP1, SNRPE, TTC21B, GP9, OSTF1, CCT3, APP, C1orf94, HPRT1, ARHGAP8, TTR, AP3S1, HLA-DPB1, RTN2, ZNF469, PGK1, AK1, HDGFL3, ASL, GPR37, HSP90B1, HMGA1, CLPP, PTPN1, GDI2, CCT7, RPS24, NUCKS1, ACSS1, PPP1R9B, NUMB, SCRN3, CD34, CERT1, ANGPTL6, IHH, CST6, STAT5B, GOLT1B, RPS15A, THBS1, RER1, BRD10, CHMP2A, APOD, SYPL1, SFRP5, CRKL, FGB, AP3D1, ATP2A2, MOB3C, PLBD1, SLPI, ERLIN2, GMPPA, EIF2B4, CYFIP1, HECTD3, SLC25A11, SCGB3A2, RUNDC3A, PITHD1, PDHA1, TMEM41B, NIBAN3, CMTM5, DCTN4, SLC9A1, GPBP1, FCN3, PTN, SEMG1, LPA, CMPK1, CTSL, B4GALT1, CTSC, PRNP, ARHGAP1, ACADM, TNXB, PLCG2, AGTRAP, DNAJB11, DSG1, PRSS23, TIMP3, PRPSAP2, HFE, H1-10, CD81, FGFBP1, DEK, GK, CNP, ARHGDIB, KIFC1, RPL5, ABCC4, CSK, PROCR, CLTC, SLK, GGCT, DDX10, SERPINF2, PLCXD2, CDC5L, ATE1, COL27A1, XIRP2, MIF, BLTP2, EIF1AX, ERFL, SRC, NCF1, PTP4A1, IGFBP4, TAGLN2, TPST2, KLK14, CCN5, TMEM43, CLIP2, WNT5A, NUP205, ECHDC2, RASA1, CTTN, COPA, CHRAC1, PRDX5, KAT5, CORO1B, ATP2B4, SPINK8, CACHD1, PSMF1, ARRB1, LORICRIN, SLC44A2, PDLIM7, GAPVD1, PGRMC2, PDIA4, CDKL3, DDX3X, SELP, PI16, SEPTIN5, AGPS, ADD2, RPS25, PLA1A, GRAP2, AFF2, HSPB1, ACOX1, SLC4A5, EIF2B5, HSPA1A, NCK2, PODN, TANC2, RPLP0, STAB2, SELENBP1, ATL3, SSRP1, GNA12, RPL27, DERA, ROCK2, SHROOM3, TUBA4A, ALDH16A1, S100A11, HSPA8, INPP5D, DTX3L, RPS16, ABI1, APOF, SERPINA1, RANGAP1, HNRNPD, MTSS1, MAPRE2, KRT85, STXBP3, NDUFA10, IDH2, RMP24, MBOAT2, FN1, RPS19, COX6C, G6PD, ACADSB, PRB1, PIN4, CHST11, RENBP, SRSF7, VCL, HBG1, TMT1A, NSF, IGFALS, ATP6V0C, ATP6V1B2, SPINK5, APOA1, CXCL14, UBE2H, CD82, MFAP5, TGM3, ANG, ABCA4, HNRNPA2B1, FBL, RAN, WASHC5, TAOK3, PCYOX1, MYO5A, MTUS2, ESAM, TAOK1, LAMP2, NARS1, ATP5MG, TMX1, NDUFS5, ACTN1, TFRC, NEFH, DOK1, MASP2, PACS1, ITGB3, LAMTOR3, ANGPTL4, CRYL1, TPM3, GASK1B, TSPAN32, RSAD1, SEPTIN6, SH3BGRL3, PRH2, RPL29, ARPC2, DNAJB9, GNAI3, TMPRSS6, MTTP, HSPE1, FLG2, COG4, CCL24, TXNL1, COPE, COPB1, SDHB, RPL18A, PEBP1, DNAJC13, ANP32E, ESYT2, HIBCH, RBP4, RPL13A, RPN1, SORT1, ARHGEF38, GET3, DGCR8, COX7A2, RBM3, PTPRG, STK38, EIF4B, LBR, CD55, GCLM, ATP8A1, PLG, GSR, SNRPB, ITIH4, PLTP, ISG15, EIF3I, TBC1D2, COX5B, CTSK, ABCB6, GPD2, RPS14, LAG3, CAVIN2, OR2A4, IGFBP3, SLC44A1, EDA, PAFAH1B1, TPM4, ATP5F1C, STXBP5, AHNAK, AZGP1, EIF3L, FCER1G, CYFIP2, KRT23, TPI1, SRSF6, ACSL1, PHB2, YBX3, VAV1, PARVB, RCN1, NUP210L, RPL17, DOCK10, BCAS1, PGM2L1, CYCS, HERC1, CRY1, GALNT2, MT-ATP8, RAB5C, C1S, SPTBN5, CDH13, CFB, C10orf67, USP47, RFC1, KRT14, VPS53, TMPO, TSPO, SPEN, TMBIM1, MYO1C, ABCF1, RNASE4, COL1A1, VASN, LHFPL2, RABGAP1, RELN, ARG1, PDIA5, VAT1, ANKRD30B, MUCL1, COL18A1, RPL30, COXFA4, FLT1, CXCL9, ANKRD26, IGFBP2, SNCA, TPM1, GSTK1, MYADM, PPP2R1A, ANK1, APLP2, STIP1, TMEM14C, CAD, GRB2, OLFML1, PPP1R14A, ZNF491, AP2A1, ASAP1, PFKM, LYN, FHL1, YARS1, ITGA1, MAPK1, CD274, ABHD10, LTF, RAB27A, ASAH1, CHST14, EIF2S3, CCS, CNDP2, CYBB, HNRNPC, ANGPTL2, ZYX, P4HA3, NMT1, TTN, RPL23, SNAP23, FGFBP3, KLK11, PLXNB2, PEPD, AZU1, EFTUD2, SLC25A20, TEX264, HMGB1, ARHGAP10, PAPLN, HSD17B4, PTGES3, CCN1, OLFM1, PRKCH, TCP1, RNASE1, UQCRC2, FAT2, C4B_2, ABCC12, GC, SULT1A1, MT-CO1, ATP5IF1, PRKCA, SERPINA12, FETUB, PRSS3, CHCHD3, UBE2J1, LRTM3, PNPLA8, SAA1, HGF, PTPRJ, EPX, RHOA, PKM, CD63, CNDP1, PRKCSH, AQP1, CLEC11A, LAT, ACADVL, SLIT2, CACNA2D1, DNM2, CRISPLD2, BBS7, TSPAN14, CLTB, GRK6, SQOR, INHBB, BDNF, TM9SF4, PLEKHF1, RARS1, CNST, GTPBP1, CDC42, CNBP, CTSS, PKHD1L1, MMP1, GSK3B, CD36, KLHL5, PSAP, ATP5MF, GNL1, DSTYK, TUBA1C, HDGF, PSMD7, ZNF594, STOML2, SFPQ, HSD17B10, LYZ, ITGA6, FERMT3, HGFAC, MFSD1, DDX17, RPLP1, DSG2, GAS6, DENND4A, SAMM50, ADAMTS5, CSF1R, PYCR3, AGAP2, TFIP11, EHD2, SERPINA7, GAL3ST1, ERCC2, EMILIN3, XRCC6, SFRP2, CPN2, ELN, NHERF1, PRKAR2B, DOCK5, METRN, ZC3HAV1L, RPL18, CCN2, FRZB, MUC5AC, GRK2, CPOX, KRT6B, KLK13, NDUFA8, NPM1, CAVIN1, PEAK3, OPA1, EML5, SPP1, SSBP1, MOB4, ZG16B, GPC6, VIM, SPTB, CLDN5, MARCO, SLC3A2, ST3GAL6, SRSF2, C4BPA, FBXO7, ITGB1, FYCO1, SOD2, VAPA, ACAT1, HSPA9, RNH1, AMZ2, PYGB, MMRN2, GP1BB, PPBP, C1orf116, AFM, TRPC6, SKAP2, DAAM1, NBEAL2, PDGFC, PDCD6, PRAP1, ODAD1, CFHR4, RNASE3, PSMD6, EIF3C, ITGAM, BDH2, GLRX, MYH14, ATP6V0A1, F13B, APOM, RAB5A, GMPR, PPL, GREM2, PAIP1, EIF4G3, HLA-B, ERFE, PDS5B, NRBP1, ICOSLG, BZW1, RPS9, CLCN3, PDGFB, CCIN, ELOC, VPS26B, KRAS, UBA7, CD46, RAC2, INHBC, HNRNPUL2, ETFB, GSDMA, AP2B1, CAPZA2, ROCK1, RETN, SERPINA11, FTH1, DDX55, ASGR2, MINPP1, SRSF5, CD84, GMPS, PTPN12, CASP14, PRDX4, N4BP2, GARS1, APOBR, FRAS1, MARVELD2, KIAA1958, CMTM6, S100A16, TMX3, RRP36, RPS3A, TRAM1, LOXL1, UQCRH, NUCB1, ATP2A3, FGL2, HMBS, L2HGDH, COL1A2, CRIP2, PRELP, ARHGAP6, MBP, CD44, LCN1, HP1BP3, GYS1, HAGH, ENO2, SRSF3, DLEC1, GCC1, B2M, PDXP, COLEC10, EFHD2, CALML5, THSD4, WFDC1, FUCA2, PLIN1, SFN, RPN2, CES1, EIF2S1, UBE2D3, RAB33B, DAB2IP, RAB13, SERPING1, NOTCH3, APMAP, ACO2, CYB5R1, RPS23, DKK1, GLRA1, ABCA1, TMED9, DPP4, FGF16, UBE2L3, ARHGAP45, PABPC1, CD151, NCAM1, KCNAB2, CSRP3, PTPRB, ARPC5, OAF, GSTM4, SEPTIN9, COPS2, C1QBP, C4BPB, DOK2, BRWD3, DLD, RDX, SPN, KLKB1, DNAAF1, WNK1, PROC, RPL4, GAS2L1, COL3A1, PRDM10, LCP2, TRIM25, TGFBI, LCP1, KHDRBS1, OGDHL, CD40, SCAMP2, DHRS4, GPX1, TRA2B, THBS3, GLS, CEMIP, RDH11, OXSR1, REEP5, PGRMC1, SLC33A1, CARD9, SNX9, TNFRSF17, PIP4K2B, BNIP2, SLMAP, MMP9, EPB41, DPM3, GMIP, PRAM1, HRC, TDRP, DDOST, HTRA1, RAD54L2, COL5A3, RPL6, MNDA, CPN1, VCAN, PCSK9, APOE, TPP2, VAMP3, C1QA, COL6A3, DMTN, SERPINA5, NAA10, MYO1G, KAT14, HRG, ZGRF1, CALR, SERPINE1, RARRES2, EIF3G, MACROH2A1, AQR, APOC4, DIRAS2, ETNK2, ECE1, CD59, COLEC11, PRPS1, JCHAIN, HPR, ETF1, ST8SIA4, KRT80, AP2S1, DENND3, RBM22, ITGB6, SERPINA6, MAPRE1, MBL2, EIF3D, KRT17, SDF4, QSOX1, NDUFB10, CARHSP1, LGALS7B, NRGN, CLNS1A, ARHGAP5, F11, MATR3, IGDCC3, MACF1, TPM2, KRTDAP, ARHGAP4, STX8, ITIH5, TM9SF3, P4HB, GSPT2, HMGN2, RPL13, APOC1, AP2A2, MLEC, GRHPR, SFTPB, IGLL1, LGALSL, SEPTIN7, PCSK6, PSMB3, C2, TOR1A, F9, APOL1, VPS4A, GSN, NDUFC1, YWHAB, SAR1B, C20orf141, RPL23A, LRIT1, PURB, AP1G1, LOC102724971, ADCY6, FBXO47, DDX60, SEPTIN2, LDHB, ENPP2, TMEM190, RPL11, KIF2A, PLA2G7, GP6, TMEM33, BPI, EIF2S2, ITPR2, ANP32A, FGL1, LTBP3, LYPLA1, NDUFA9, RECK, VARS1, RTRAF, ACLY, STK24, TGM1, BCAP31, CRTAC1, RAB1A, EIF4A1, MAN1A1, TFPI2, HLA-DRB3, PSMB6, RPS8, LIPC, ETHE1, MAVS, SET, LY6G6F, CCL5, ARHGAP18, GNAZ, TAX1BP1, RAB14, ATRN, ZNF609, NTN4, HDHD3, RHOF, NAGLU, PGLYRP1, ATP6V0D1, PTPRC, HDHD2, AMPD2, PIK3CB, MYO7A, YBX1, PC, FCN1, PGAP6, MXRA5, NEK11, PSMB8, PFKL, CFH, SFRP1, HP, GRIP1, DNAJA1, LTBP4, GSTP1, PRKACB, COX5A, SERPINC1, C4A, MGP, NSFL1C, SCMH1, CTSW, CCL14, MORC1, EHD3, SYNE2, HMBOX1, DAZAP1, PURA, PSMD11, FGFR4, SLC35E1, HINT1, FN3K, A1BG, PCYOX1L, MPP1, OXCT1, STX11, CSNK1A1, AP1AR, SLC16A3, EXOC1, ERP29, EIF3J, GFUS, TGOLN2, GPLD1, TC2N, LMNA, PPP6R1, EIF4H, NEK7, SAR1A, GGH, DDX46, HMGCL, HSD17B11, APOA4, MAP2K7, CUL3, DAD1, XPO1, PSMD5, SAE1, KLF11, RAB37, ANO6, TIMP2, SNX30, CHST12, COMP, EFEMP1, DHX9, PHF10, AK2, SLA2, ARL8B, CXCR4, ABCB4, SLC2A1, AGMAT, SEMA4B, SERPINH1, RAB35, SF3B4, C8A, SEC61A1, CHAD, BRK1, BMP1, RPLP2, CTSZ, CDC42BPB, TAF15, ACSL5, C5, MMP3, PGP, TNFSF13, NDUFS2, DIAPH3, SERPINB1, MICAL1, GNPTG, LAMTOR1, CCL28, CCT6A, SLC5A10, ALOX12, IPO5, POMT1, GPC1, RACK1, HINT2, CFP, VKORC1L1, CASS4, PGAM1, CXCL10, MANF, FGG, TDRD5, EIF3A, ABLIM1, MARCKS, WDR26, GDI1, PHB1, ISLR, TKFC, DTNB, CCSER1, TUFM, LRG1, HLA-DRA, DDX1, FSTL1, WASHC4, RPL10A, DCN, SYTL4, ENG, ATG2B, AHCY, YWHAG, CDK8, PFN1, AIMP1, LBP, GNB2, METAP2, SLC9A7, PSME1, PCCA, LGALS1, MYL6, STAT3, ARF5, MTHFD1, THBS4, PCDH12, NAP1L1, SBDS, ANTXR2, OLA1, TMA7, STAT2, NSMAF, ACP1, TMSB4X, TNIK, ATL1, DOCK2, FH, ARHGEF2, DIAPH1, UBA1, PYGL, ECM1, TYK2, IL6ST, MMP2, ORM2, SCUBE3, F12, LAP3, EEF1B2, FBLN5, CYBA, PPIA, GNG5B, DSTN, SBSN, RAB11A, ARPC4, FAH, EEF1A1, DYNC1H1, CTSA, RAP1A, PNKD, CHGA, HBB, ITIH3, SLC39A10, CTBS, STT3B, FES
